Paper: PMC10955210
Source: Rummagene, which extracts columns of genes from supplementary tables. Genes are given as human symbols even where the study used another organism, and not in the table's order.

Column: mmc4.docx-0-Gene
Genes (175): AATF, ACO2, ACP1, ACTN4, ADSL, AGL, ALDOA, ALPP, ANXA11, AQR, ATIC, ATP5PD, ATP5PO, ATP6V1G1, ATXN2, ATXN2L, C4A, CA9, CALML5, CALR, CALU, CAP1, CAPG, CD9, CDC37, CENPV, CHLSN, CHMP3, CHMP4B, CISD1, CKB, CMBL, CNOT12, COPG2, COPS4, COPS5, COPS7A, COX4I1, COX5B, COXFA4, CPSF7, CRNKL1, CS, CSRP2, CTSD, DAD1, DCD, DDB1, DDX10, DDX56, DIABLO, DIO2, DNAH8, DNAJB11, DSG2, DYNLRB1, EHD4, EIF3J, EIF5A, ENO2, ERH, ERP29, ETFB, FAM120A, FBLL1, FIP1L1, GAPDH, GMFB, GPI, GRB2, GRWD1, GSTP1, GYG1, GYS1, HBB, HCFC1, HDGF, HINT2, HLA-C, HM13, HMGB1, HNRNPDL, HSPA4L, HSPA6, HSPE1, IKBIP, IMPDH2, KIF11, KIF2C, KLC1, MDH1, MDH2, MIA2, MIA3, MRPL43, MRPS34, MYCBP, MYO1B, MYO6, NAA50, NDRG1, NFKBIA, NIP7, NME1-NME2, NOP9, NUP98, OLA1, OXCT1, P4HB, PCBD1, PCBD2, PDCD5, PDIA3, PDIA4, PDIA6, PEBP1, PFN1, PGAM1, PGK1, PIN1, PIP, PITPNB, PLS3, PLTP, POLR1G, PPFIBP1, PPIB, PPP1CC, PRMT5, PRPSAP2, PSMA2, PSMA6, PSPC1, PTGFRN, PTMA, RAP2B, RGPD3, RPA3, RPL23A, RTN4, S100A13, S100A7, S100A9, SDHB, SEC61B, SEMA6B, SET, SMARCA4, SMARCC1, SMARCE1, SMU1, SNX9, SRSF2, STBD1, SUMO4, TCOF1, TES, TMEM33, TMSB10, TMSB4X, TPD52, TPI1, TRIM2, TRIM3, TRPM8, TUBB2A, TXNRD1, UBE2D3, UBE2N, WDR36, XPNPEP1, YWHAB, YWHAE, YWHAG, YWHAZ

Column: mmc5.docx-0-SUBGENE
Genes (296): ACTN4, ADNP, AK6, ALX1, ANHX, AP2A2, ARGFX, ASH2L, BARX2, BFSP1, BSPRY, BTN2A1, BTN3A1, BTN3A3, C2CD2, C2CD4D, CACNB1, CARD10, CBL, CDC42BPA, CHD3, CMYA5, CTLA4, CTNNB1, CUX2, DBX1, DES, DPRX, DTNBP1, DUXA, DYNC1I1, EDF1, EEF1A1, EGFR, ELP2, ERBB2, ESYT2, FER1L5, FER1L6, FSD1L, FSD2, FYN, GFAP, GOLIM4, GSC, HDX, HECW2, HERC1, HMX3, HNF1A, HNF1B, HNRNPU, HNRNPUL1, HNRNPUL2, HOMER3, HOXA11, HOXA6, HOXD10, IFFO2, IL6ST, INA, INSR, IRF1, IRF3, IRF4, IRF5, IRF6, IRS1, ITSN1, ITSN2, KRT1, KRT10, KRT12, KRT13, KRT14, KRT15, KRT16, KRT17, KRT18, KRT19, KRT2, KRT20, KRT23, KRT24, KRT26, KRT27, KRT28, KRT3, KRT32, KRT34, KRT35, KRT36, KRT4, KRT5, KRT6A, KRT6B, KRT6C, KRT7, KRT71, KRT72, KRT73, KRT74, KRT75, KRT76, KRT77, KRT78, KRT79, KRT8, KRT80, KRT81, KRT82, KRT83, KRT84, KRT85, KRT86, KRT9, LBX1, LEUTX, LMNA, LMNB1, LMNB2, MAP1B, MEOX1, MSX2, MYH9, MYO5A, MYRIP, NEFH, NEFM, NES, NFKBIA, NKX1-2, NKX2-5, NKX2-6, NKX6-3, NOS1, NOTO, ONECUT3, OTOF, PAX3, PAX6, PAX7, PBX1, PBX2, PBX3, PBX4, PIAS1, PIAS2, PIAS3, PIAS4, PIK3C2A, PKN1, PLA2G4D, PLCB1, PLCB2, PLCB3, PLCB4, PLCD3, PLCD4, PLCE1, PLCG1, PLCG2, PLCH1, PLCH2, PLCL1, PML, POU4F3, PROP1, PRPF40A, PRPH, PTK2, PTPN11, PTPN6, RAB11FIP4, RASA1, RASA4, RASA4B, RFPL4AL1, RGS3, RIMS1, RIMS2, RNF123, ROCK1, RPH3A, RPS6KA2, RPS6KA3, RPS6KB2, RYR1, RYR2, RYR3, SATB1, SHROOM3, SOS1, SPRYD3, SPSB3, SPTAN1, SRC, STK38, STK38L, SYNC, SYNM, SYT1, SYT7, SYTL1, SYTL2, SYTL4, SYTL5, TAF1, TAF10, TAF11, TAF12, TAF13, TAF1L, TAF2, TAF3, TAF4, TAF4B, TAF5, TAF6, TAF7, TAF7L, TAF8, TAF9B, TBP, TBPL1, TBPL2, TP53, TP53BP1, TP63, TP73, TRAF2, TRAF5, TRIM10, TRIM13, TRIM16, TRIM17, TRIM2, TRIM22, TRIM24, TRIM25, TRIM26, TRIM27, TRIM28, TRIM29, TRIM3, TRIM33, TRIM34, TRIM36, TRIM37, TRIM38, TRIM39, TRIM4, TRIM41, TRIM42, TRIM43, TRIM43B, TRIM44, TRIM48, TRIM49, TRIM49B, TRIM49C, TRIM5, TRIM51, TRIM52, TRIM55, TRIM59, TRIM6, TRIM60, TRIM63, TRIM66, TRIM67, TRIM68, TRIM69, TRIM71, TRIM75, TRIM8, TRIML1, TRIML2, TSGA10, TUBB, TXNDC2, UNCX, VASP, VAV1, VAX1, VAX2, VIM, ZBBX, ZEB1, ZFHX2, ZFHX3, ZFHX4, ZHX1, ZHX3, ZMIZ1, ZMIZ2
